Paper: PMC9908956
Gene lists read by software from the paper's tables and supplementary files (Rummagene). Names were converted to human gene symbols, whatever the organism studied; row order is not kept.

Column: Data_Sheet_1.docx-1-Gene
Caption: This study was conducted according to STROBE-MR guidelines (17), as in **Supplementary Table 1**  Click here for additional data file
Genes (10): MMUT DPEP1 MTHFR NOX4 HNF1A SLC17A3 CUBN FUT2 MTR MMACHC
